Paper: PMC12606890
Source: Rummagene, which extracts columns of genes from supplementary tables. Genes are given as human symbols even where the study used another organism, and not in the table's order.

Column: 12876_2025_Article_4399.nxml-Table_4-Unnamed_0; 12876_2025_Article_4399.nxml-Table_5-Unnamed_0
Genes (12): VEGFA GDF15 IL18 IL2 CCL5 IL10 CCL23 FGF2 IL6 CCL2 SPP1 CXCL10
